Paper: PMC3349569 (part 2 of 2)
Gene lists read by software from the paper's tables and supplementary files (Rummagene). Names were converted to human gene symbols, whatever the organism studied; row order is not kept.

Column: 1471-2105-13-12-S3.XLSX-Sheet1-Unnamed_7
Caption: We compared the enrichment of known cancer genes in the biomarkers discovered by CMI-COMBINER, (9**3**)  Additional file 3Table S2: Pathway markers identified by all methods  Click here for file
Genes (52): STAT4, ELK1, FCER1G, NUP88, PPP3CC, STAT1, UBE2D1, ITGAL, CACNA1F, NUP54, GINS2, SEC13, ACAT1, SOS1, IMPDH2, GSTZ1, ADCY1, CCNB1, MDM2, TNF, HPRT1, MAP2K6, ITGA2, RAF1, CAMK2A, PIKFYVE, IFNA4, MAX, NUP98, PFKM, CDC6, ANAPC10, PRKACB, IL1A, C4B, PIK3CD, BLVRB, AK5, CDKN1B, CD86, BCL2, NFKBIB, PIK3CA, EHHADH, RIPK2, ANGPTL4, PSMD6, CD28, ABCC10, CCNA1, SPTAN1, TGFB1

Column: 1471-2105-13-12-S3.XLSX-Sheet1-Unnamed_8
Caption: We compared the enrichment of known cancer genes in the biomarkers discovered by CMI-COMBINER, (9**3**)  Additional file 3Table S2: Pathway markers identified by all methods  Click here for file
Genes (49): NUP98, LMNA, SHC1, ANAPC1, NUP42, ENAH, TOB2, PSMA5, ABCC5, IFNG, PAK2, EPX, CDC25B, CDC45, CASP9, CD28, ME1, NFKB1, SRF, CYP2C18, E2F3, ELK1, RAD21, E2F4, SOS1, ORC3, ICAM1, PIK3CD, MAP2K1, EIF4G3, PIK3C2A, C8A, PFKFB4, HRAS, TXNRD1, IFNA2, HMGCS2, PRKCB, ITGAL, CDKN1A, IL1A, CAP1, ITGA6, UBE2D1, MAP3K7, NAT1, CES1, CCNB1, RPS6KA5

Column: 1471-2105-13-12-S3.XLSX-Sheet1-Unnamed_9
Caption: We compared the enrichment of known cancer genes in the biomarkers discovered by CMI-COMBINER, (9**3**)  Additional file 3Table S2: Pathway markers identified by all methods  Click here for file
Genes (46): PIK3CG, ITGAL, LMNB1, CYP2D6, ANAPC1, TPMT, CD34, THY1, PIK3CD, PRKACG, TRAF6, PAQR5, MASP2, SOS1, BUB1B, NUP42, IGF1, TNF, PIK3CA, CAMK2B, HGF, RAF1, ACSL5, TSHR, GLRX, MS4A2, HLA-C, JAK1, PFKL, LMNA, NUP153, PIK3R5, MCM2, EP300, TP53, UBE2E1, CDC25C, NFKBIA, ORC3, ABCA7, EIF4E, IFNG, E2F2, PSMD7, INPP1, CDK1

Column: 1471-2105-13-12-S3.XLSX-Sheet1-Unnamed_10
Caption: We compared the enrichment of known cancer genes in the biomarkers discovered by CMI-COMBINER, (9**3**)  Additional file 3Table S2: Pathway markers identified by all methods  Click here for file
Genes (40): PRB1, TPI1, STAT1, TAP1, SPTAN1, PLCG1, NUP54, PAK6, PXN, CKAP5, HLA-B, BIRC3, SCP2, CDK7, E2F2, TLR3, FCER1A, RALGDS, UBE2E1, HMOX1, PLK1, PSMA4, CAMK2G, TRA, EGFR, CDK1, ITGB2, TSHB, NME4, C7, SHC1, AKAP8, PIK3CD, UGT2B15, ICAM1, ADH1B, MAP2K4, IFNG, PIN1, RAE1

Column: 1471-2105-13-12-S3.XLSX-Sheet1-Unnamed_11
Caption: We compared the enrichment of known cancer genes in the biomarkers discovered by CMI-COMBINER, (9**3**)  Additional file 3Table S2: Pathway markers identified by all methods  Click here for file
Genes (35): SHC1, FMO4, HLA-DMB, LMNB1, INCENP, STAT5B, ITGB7, TAB1, SRC, SOS1, DTYMK, MET, GRB2, MASP1, MAP2K1, NUP155, CXCL8, PFKFB3, CXADR, CD247, NUP153, CDKN2D, TRA, ANAPC5, HLA-C, NCAPD2, ITPA, CDC20, CCNA1, CRADD, PRKACB, PRKCA, CCNB2, PSMD8, TRAF1

Column: 1471-2105-13-12-S3.XLSX-Sheet1-Unnamed_12
Caption: We compared the enrichment of known cancer genes in the biomarkers discovered by CMI-COMBINER, (9**3**)  Additional file 3Table S2: Pathway markers identified by all methods  Click here for file
Genes (31): CCNE2, NME1, PMF1, MAP2K4, RAE1, SMAD3, PGR, HLA-DMA, ANAPC2, GAPDH, PRKACG, NUP214, FADD, ADH1C, CDC25A, CDC34, PRKCA, SOS1, STAT5A, CDK1, ESR1, PSMA3, NGF, HLA-B, TAB2, MYH13, RAP1A, LAMA4, CD247, ELK1, ANAPC5

Column: 1471-2105-13-12-S3.XLSX-Sheet1-Unnamed_13
Caption: We compared the enrichment of known cancer genes in the biomarkers discovered by CMI-COMBINER, (9**3**)  Additional file 3Table S2: Pathway markers identified by all methods  Click here for file
Genes (29): PTPRC, HLA-C, CMPK1, FADD, CCNE1, SRC, NUP155, MAPK3, MYC, PIK3CA, ADH5, IL9, NSL1, PRKACB, HLA-DMB, STAT6, CCNB1, ANAPC2, TRAF2, ELK1, HLA-F, PFKFB2, GNAS, SMAD4, PSMD10, EGFR, PLK1, CDC25B, NUP210

Column: 1471-2105-13-12-S3.XLSX-Sheet1-Unnamed_14
Caption: We compared the enrichment of known cancer genes in the biomarkers discovered by CMI-COMBINER, (9**3**)  Additional file 3Table S2: Pathway markers identified by all methods  Click here for file
Genes (26): ITGAV, HLA-DMA, CREB1, CDC25C, PFKFB1, HLA-B, CFLAR, RIPK1, CCNB1, STAT2, GSTO1, NUP107, IL4, KPNB1, CD40LG, STAT1, PSMA2, NUP214, CARM1, IL1B, NGFR, HLA-E, CTPS1, PTEN, IL10, PRKACG

Column: 1471-2105-13-12-S3.XLSX-Sheet1-Unnamed_15
Caption: We compared the enrichment of known cancer genes in the biomarkers discovered by CMI-COMBINER, (9**3**)  Additional file 3Table S2: Pathway markers identified by all methods  Click here for file
Genes (25): ADH1A, STAT2, PSMF1, CCNH, PKLR, NUP210, HLA-DMB, GUK1, HLA-DPA1, PTK2, IL6, HLA-A, FOS, GNAS, HLA-DMA, AKT1, TGFBR3, MAP2K4, KPNA1, LMNB2, KNTC1, ITGA2B, GRB2, TRADD, CDC25A

Column: 1471-2105-13-12-S3.XLSX-Sheet1-Unnamed_16
Caption: We compared the enrichment of known cancer genes in the biomarkers discovered by CMI-COMBINER, (9**3**)  Additional file 3Table S2: Pathway markers identified by all methods  Click here for file
Genes (25): NUP58, AURKB, MGST2, ARPC4, GADD45A, RAP1B, MAP3K1, PIK3CA, LMNB2, TG, IL2, CTPS2, TGFBR2, HLA-F, NCBP1, EGF, IL10RA, CD40, HLA-DMA, PDGFA, GRIP1, PSME3, ENO3, PIK3CG, RB1

Column: 1471-2105-13-12-S3.XLSX-Sheet1-Unnamed_17
Caption: We compared the enrichment of known cancer genes in the biomarkers discovered by CMI-COMBINER, (9**3**)  Additional file 3Table S2: Pathway markers identified by all methods  Click here for file
Genes (23): MADD, NUP58, MAP2K4, MAPK3, HLA-E, PAK1, ARPC5, HLA-DPB1, FMO1, GRB2, ATM, MAP2K2, PIK3R1, HLA-A, MAP3K1, KIF2C, HLA-G, IL10RB, PSMB10, ENO1, CD40LG, IL2RA, AAAS

Column: 1471-2105-13-12-S3.XLSX-Sheet1-Unnamed_18
Caption: We compared the enrichment of known cancer genes in the biomarkers discovered by CMI-COMBINER, (9**3**)  Additional file 3Table S2: Pathway markers identified by all methods  Click here for file
Genes (21): CGA, MAP3K1, RB1, SOS1, DMD, NUP107, PDGFRA, CLIP1, TGFBR1, PIK3CG, MAP2K1, HLA-DPA1, IL13, ATR, FMO2, PRKAR1A, ENO2, PSMB9, HLA-A, CDC25C, AAAS

Column: 1471-2105-13-12-S3.XLSX-Sheet1-Unnamed_19
Caption: We compared the enrichment of known cancer genes in the biomarkers discovered by CMI-COMBINER, (9**3**)  Additional file 3Table S2: Pathway markers identified by all methods  Click here for file
Genes (18): HLA-DQA1, ARPC1A, RAC2, NUP205, CASP6, PAK1, PPP1CC, IL2, CD40, FMO3, PSMD2, PRKAR2A, PLK1, IL6, MAP2K1, PKM, NUP107, IFNA17

Column: 1471-2105-13-12-S3.XLSX-Sheet1-Unnamed_20
Caption: We compared the enrichment of known cancer genes in the biomarkers discovered by CMI-COMBINER, (9**3**)  Additional file 3Table S2: Pathway markers identified by all methods  Click here for file
Genes (19): TGFB3, NDE1, GNB1, HLA-DPA1, PSMD3, PFKP, JAK1, MGST3, IFNA21, PRKAR1B, NUP205, IL12B, PIK3R1, DOCK1, MAP3K7, YWHAH, MYH15, HLA-DQB1, RANBP2

Column: 1471-2105-13-12-S3.XLSX-Sheet1-Unnamed_21
Caption: We compared the enrichment of known cancer genes in the biomarkers discovered by CMI-COMBINER, (9**3**)  Additional file 3Table S2: Pathway markers identified by all methods  Click here for file
Genes (18): RB1, GAPDHS, CASP3, SOS1, PRF1, MAP4K1, RANBP2, RASA1, ERCC6L, PSMC6, ACTR2, CCNB1, MAPK3, HLA-DPB1, TPR, GSTA3, PRG2, BID

Column: 1471-2105-13-12-S3.XLSX-Sheet1-Unnamed_22
Caption: We compared the enrichment of known cancer genes in the biomarkers discovered by CMI-COMBINER, (9**3**)  Additional file 3Table S2: Pathway markers identified by all methods  Click here for file
Genes (17): TPR, RASA1, IFNA7, PSMD1, HLA-G, CASP3, NUP93, DAXX, GSTM1, RNASE3, PIK3CA, PRKDC, ZWILCH, GPI, PIK3R1, PRKAR1A, MAPK1

Column: 1471-2105-13-12-S3.XLSX-Sheet1-Unnamed_23
Caption: We compared the enrichment of known cancer genes in the biomarkers discovered by CMI-COMBINER, (9**3**)  Additional file 3Table S2: Pathway markers identified by all methods  Click here for file
Genes (16): CLASP2, ACTR3, IL4, FAS, CRK, RAC1, RAC3, PSMB3, NCBP2, IFNA8, NUP50, RPS6KA1, CYP2C9, TNFRSF1A, HLA-DQA1, PLCG1

Column: 1471-2105-13-12-S3.XLSX-Sheet1-Unnamed_24
Caption: We compared the enrichment of known cancer genes in the biomarkers discovered by CMI-COMBINER, (9**3**)  Additional file 3Table S2: Pathway markers identified by all methods  Click here for file
Genes (15): CENPM, IFNA10, ARPC1B, HLA-DQB1, PIK3CA, IL5, KIR3DL1, DFFA, FMO5, CASP2, GRB2, PSMC4, SOS1, NUP93, ABL1

Column: 1471-2105-13-12-S3.XLSX-Sheet1-Unnamed_25
Caption: We compared the enrichment of known cancer genes in the biomarkers discovered by CMI-COMBINER, (9**3**)  Additional file 3Table S2: Pathway markers identified by all methods  Click here for file
Genes (15): PRKAR2A, IFNA13, IL12A, ABL2, DFFA, PSMC5, MAD2L1, DFFB, RAPGEF1, HLA-DQB1, RPS6KA1, IL10, GSTA4, NUP50, MAPK3

Column: 1471-2105-13-12-S3.XLSX-Sheet1-Unnamed_26
Caption: We compared the enrichment of known cancer genes in the biomarkers discovered by CMI-COMBINER, (9**3**)  Additional file 3Table S2: Pathway markers identified by all methods  Click here for file
Genes (14): PSMD14, PRF1, IL1A, MAPK1, FASLG, DFFB, CYP2C19, CASP3, ITGB1, STAT5B, NUDC, ARPC3, HLA-DRB1, IFNA14

Column: 1471-2105-13-12-S3.XLSX-Sheet1-Unnamed_27
Caption: We compared the enrichment of known cancer genes in the biomarkers discovered by CMI-COMBINER, (9**3**)  Additional file 3Table S2: Pathway markers identified by all methods  Click here for file
Genes (12): PRF1, PSMB2, FAS, GZMB, HLA-DRA, SMC1A, ARHGDIB, CRKL, PRKAR1B, GSTM4, STAT5A, EIF4G2

Column: 1471-2105-13-12-S3.XLSX-Sheet1-Unnamed_28
Caption: We compared the enrichment of known cancer genes in the biomarkers discovered by CMI-COMBINER, (9**3**)  Additional file 3Table S2: Pathway markers identified by all methods  Click here for file
Genes (11): MAPK3, PSMC3, FASLG, PRF1, IFNA16, ZWINT, GAB1, CYP2C8, FAS, PRKDC, STAT6

Column: 1471-2105-13-12-S3.XLSX-Sheet1-Unnamed_29
Caption: We compared the enrichment of known cancer genes in the biomarkers discovered by CMI-COMBINER, (9**3**)  Additional file 3Table S2: Pathway markers identified by all methods  Click here for file
Genes (12): REC8, CCNB1, GRB2, EIF4G1, FAF1, GZMB, TPO, GSTM3, PARP1, FOS, FASLG, PSMB5

Column: 1471-2105-13-12-S3.XLSX-Sheet1-Unnamed_30
Caption: We compared the enrichment of known cancer genes in the biomarkers discovered by CMI-COMBINER, (9**3**)  Additional file 3Table S2: Pathway markers identified by all methods  Click here for file
Genes (12): GZMB, CYP2B6, ITGB2, IL4, PIK3R1, MAPK3, ARPC2, PSME1, PIK3CG, PARP1, IL10, XPO1

Column: 1471-2105-13-12-S3.XLSX-Sheet1-Unnamed_31
Caption: We compared the enrichment of known cancer genes in the biomarkers discovered by CMI-COMBINER, (9**3**)  Additional file 3Table S2: Pathway markers identified by all methods  Click here for file
Genes (11): PTK2B, KIR2DL5A, MAPK1, ACTG1, GSTM2, IL5, SOS1, PAFAH1B1, PSMB4, PIK3R1, CTLA4

Column: 1471-2105-13-12-S3.XLSX-Sheet1-Unnamed_32
Caption: We compared the enrichment of known cancer genes in the biomarkers discovered by CMI-COMBINER, (9**3**)  Additional file 3Table S2: Pathway markers identified by all methods  Click here for file
Genes (10): SOS1, RPS6KA1, FOS, IL6, MAPRE1, RAC1, PSME2, IL10, CYP2A13, HLA-DRB4

Column: 1471-2105-13-12-S3.XLSX-Sheet1-Unnamed_33
Caption: We compared the enrichment of known cancer genes in the biomarkers discovered by CMI-COMBINER, (9**3**)  Additional file 3Table S2: Pathway markers identified by all methods  Click here for file
Genes (7): SGCD, PSMC1, ITGB3BP, PIK3CG, HLA-DRB1, CYP3A7, HLA-F

Column: 1471-2105-13-12-S3.XLSX-Sheet1-Unnamed_34
Caption: We compared the enrichment of known cancer genes in the biomarkers discovered by CMI-COMBINER, (9**3**)  Additional file 3Table S2: Pathway markers identified by all methods  Click here for file
Genes (7): GSTM5, HLA-E, HLA-DRA, NDEL1, PSMB7, HLA-DRB4, PIK3R1

Column: 1471-2105-13-12-S3.XLSX-Sheet1-Unnamed_35
Caption: We compared the enrichment of known cancer genes in the biomarkers discovered by CMI-COMBINER, (9**3**)  Additional file 3Table S2: Pathway markers identified by all methods  Click here for file
Genes (6): GSTA1, IL2, SOS1, SGCG, UBB, AHCTF1

Column: 1471-2105-13-12-S3.XLSX-Sheet1-Unnamed_36
Caption: We compared the enrichment of known cancer genes in the biomarkers discovered by CMI-COMBINER, (9**3**)  Additional file 3Table S2: Pathway markers identified by all methods  Click here for file
Genes (6): SGCA, PSMC2, CENPQ, MAPK1, CD40LG, MAOB

Column: 1471-2105-13-12-S3.XLSX-Sheet1-Unnamed_37
Caption: We compared the enrichment of known cancer genes in the biomarkers discovered by CMI-COMBINER, (9**3**)  Additional file 3Table S2: Pathway markers identified by all methods  Click here for file
Genes (5): MAOA, PPP2CB, PSMB6, SGCB, HLA-DPA1

Column: 1471-2105-13-12-S3.XLSX-Sheet1-Unnamed_38
Caption: We compared the enrichment of known cancer genes in the biomarkers discovered by CMI-COMBINER, (9**3**)  Additional file 3Table S2: Pathway markers identified by all methods  Click here for file
Genes (5): PPP2CA, AOX1, CD40, DAG1, PSMB8

Column: 1471-2105-13-12-S3.XLSX-Sheet1-Unnamed_39
Caption: We compared the enrichment of known cancer genes in the biomarkers discovered by CMI-COMBINER, (9**3**)  Additional file 3Table S2: Pathway markers identified by all methods  Click here for file
Genes (5): HLA-DPB1, ALDH3A1, PSMA6, SMC3, CD55

Column: 1471-2105-13-12-S3.XLSX-Sheet1-Unnamed_40
Caption: We compared the enrichment of known cancer genes in the biomarkers discovered by CMI-COMBINER, (9**3**)  Additional file 3Table S2: Pathway markers identified by all methods  Click here for file
Genes (5): PPP2R1A, GSTK1, LAMA2, HLA-DQA1, PSMA7

Column: 1471-2105-13-12-S3.XLSX-Sheet1-Unnamed_41
Caption: We compared the enrichment of known cancer genes in the biomarkers discovered by CMI-COMBINER, (9**3**)  Additional file 3Table S2: Pathway markers identified by all methods  Click here for file
Genes (5): HLA-DQB1, ACTB, CYP2A6, STAG1, PSMB1

Column: 1471-2105-13-12-S3.XLSX-Sheet1-Unnamed_42
Caption: We compared the enrichment of known cancer genes in the biomarkers discovered by CMI-COMBINER, (9**3**)  Additional file 3Table S2: Pathway markers identified by all methods  Click here for file
Genes (5): CENPN, FAS, CYP2A7, CDC25A, HLA-F
